Paper: PMC6426883 (part 3 of 4)
Gene lists read by software from the paper's tables and supplementary files (Rummagene). Names were converted to human gene symbols, whatever the organism studied; row order is not kept.

Column: 41598_2018_38057_MOESM3_ESM.xlsx-Sheet1-Unnamed_130
Caption: Dataset 2
Genes (36): GJD3, ANOS1, PDCD5, HAS3, C1RL, ADGRG3, HNMT, AREL1, TMEM218, KRT78, CD164, KLHL15, ERAL1, PPIL6, PRR23D1, ZC3H11A, NDUFAF6, MRS2, TIPIN, CAB39L, ZIK1, SLCO2B1, SLC43A3, GAB3, SMYD1, ZFR2, TBC1D7-LOC100130357, EXOC3L2, VMA12, FOXA2, TMEM127, BOLA1, SLC44A5, GPR26, RTL4, RPRM

Column: 41598_2018_38057_MOESM3_ESM.xlsx-Sheet1-Unnamed_131
Caption: Dataset 2
Genes (35): FEZ2, DIPK1C, CALHM4, VCPIP1, KHNYN, FHIP1A, ZNF229, KLHL17, PANK2, NARS2, SLA, CXCL14, ZNF101, GAB2, PRR23D2, ORM2, NADK, NDUFAF7, FOXA1, EDARADD, LAMP3, ENPP4, SLC6A19, PODXL, GBE1, HLA-DQB1, HSPA12A, TMEM219, PATE4, SEZ6L, COMMD3-BMI1, TSC1, DCLK1, CAMKK1, MTF2

Column: 41598_2018_38057_MOESM3_ESM.xlsx-Sheet1-Unnamed_132
Caption: Dataset 2
Genes (37): MPI, CAMKK2, LRRC38, HAS2, UBE2E3, PAPOLG, BPIFB2, ZNF420, ZNF805, ASAH2B, LOC101059915, ODF2L, TRAF3IP2, TMEM128, YME1L1, HADH, DPPA5, BORCS7, TENM1, MSI1, SLC35F5, TCEANC2, HAND1, PLIN4, DENND2D, PATE2, KLHL11, PTK7, CALHM5, ZNF100, OLFML2B, SLC6A17, MYLK3, ACOD1, KRT77, DIPK1A, ZHX1

Column: 41598_2018_38057_MOESM3_ESM.xlsx-Sheet1-Unnamed_133
Caption: Dataset 2
Genes (38): GCNT2, PLEKHO2, SF3A3, CCER1, MSI2, SLC35F1, PABPC1L2B, ANKRD22, KLHL12, LCOR, SOHLH2, HOXB8, PPP1R1C, KRT76, TMEM167B, TENM2, MYLK4, TXNDC5, NDUFAF4, CNKSR2, GUCY1A1, DENND2C, LRRC4, UBXN7, BPIFB2, PANK1, MS4A2, BORCS5, CAMK2N1, UBE2E2, GPR180, TXNIP, ZNF329, GPR21, ADGRG2, SLC6A16, BICDL1, WDR25

Column: 41598_2018_38057_MOESM3_ESM.xlsx-Sheet1-Unnamed_134
Caption: Dataset 2
Genes (39): CYSTM1, PRR12, KRT73, PAPOLA, RAP2C, GPC1, CCL24, LCP2, GIPC2, CMBL, EMSY, RCCD1, TRAM2, HS1BP3, NDUFAF1, TENM3, SPINK7, TMEM167A, IFI44L, NCDN, GUCY1A2, RPL27A, FAM228B, SIPA1L2, RPS6KL1, IL1RAP, IRAK2, CLOCK, TMEM129, ZNF800, WDR26, IFT54, TDRP, GPR20, ESRRB, TMEM120B, LDAH, SLC6A15, NDRG1

Column: 41598_2018_38057_MOESM3_ESM.xlsx-Sheet1-Unnamed_135
Caption: Dataset 2
Genes (39): ACP3, FOXQ1, FLNC, EXOC7, URI1, ADGRG5, ZNF326, DNAJC21, RAMAC, CREG1, TIGAR, TP73, TAF5L, CUEDC1, CAPN8, ZNF589, TMEM53, GLIPR1L2, BOLA2-SMG1P6, LOC102723971, YAE1, SIPA1L1, ID2, FBXO28, CHRNB1, DCTD, ADCYAP1, AP5Z1, SACM1L, UBXN4, PLIN5, LRRC32, TMOD3, FBXO21, CPEB3, ODF2, RNF144A, ZCCHC10, PRR11

Column: 41598_2018_38057_MOESM3_ESM.xlsx-Sheet1-Unnamed_136
Caption: Dataset 2
Genes (38): LRRCC1, SAR1B, ASCL5, LRRC32, RTN4, JPH1, TBC1D13, CLCC1, ZNF587, SF3A1, GOLM2, NIBAN1, CCNJL, TTC7B, CD59, RBMXL2, JMJD7, CAPN6, CISD1, DENND10, STK10, HINT3, HPS1, POTEM, HOXB7, KDM2A, ALDH3A2, SLC6A14, MON1B, FXN, PABPC1L2A, MS4A1, ID1, DENND2A, RNF144B, ESRRG, TMED3, ZC3H18

Column: 41598_2018_38057_MOESM3_ESM.xlsx-Sheet1-Unnamed_137
Caption: Dataset 2
Genes (39): CISD2, RABL2A, CEP20, DTD1, FADS2, ADCY3, HSF5, CAPN7, HOXB6, TMEM151A, RCSD1, HMGN2, FBP2, TENM4, ATCAY, ECM2, LOC101059915, HCAR2, RBMXL1, RHPN1, TEX22, CPEB4, TVP23A, TTC7A, KIF13A, RAP2B, WNT5B, TMED7, SF3A2, MGRN1, FAM204A, COPZ1, MYPN, ZCCHC24, ZNF225, PREPL, SLC11A2, JMJD8, PPP1R1B

Column: 41598_2018_38057_MOESM3_ESM.xlsx-Sheet1-Unnamed_138
Caption: Dataset 2
Genes (38): PTAR1, CALM3, TMED5, AP4E1, ANGPTL7, LETM2, NUDT11, ZNF586, TBC1D14, PPP1R17, C2CD2, CD300E, CCT5, CDC42SE1, MYPN, COX6B2, DUOXA1, NPTXR, HPS4, MEI4, GRAMD1B, SLC5A12, CISD3, BRF2, KIF13B, STK16, KRTAP2-1, EDN2, PSG1, AGPAT5, TVP23C, MTURN, MB21D2, WDR20, LYPD1, HCAR3, SUDS3, LMO4

Column: 41598_2018_38057_MOESM3_ESM.xlsx-Sheet1-Unnamed_139
Caption: Dataset 2
Genes (37): CALM1, MAPKAP1, TRMO, POTEM, ZC3H13, WNT5A, ZYG11B, GP1BA, WDR25, MEF2D, BOLA1, LOC102724159, LLPH, FFAR4, GRIK3, ZNF583, ZNF322, POFUT2, MTF1, JPH2, TMEM151B, TP53AIP1, CNKSR3, RAP1GDS1, ADCY2, ZFAND2A, ISCU, PBXIP1, COX7A2L, PFKFB2, CCNB1, CAPN5, CD74, OSBP, RABL2B, LETM2, TMEM252

Column: 41598_2018_38057_MOESM3_ESM.xlsx-Sheet1-Unnamed_140
Caption: Dataset 2
Genes (37): RGL1, CDV3, MAGEF1, ADCY1, KAT5, EBF1, TMEM181, KPNA6, PFKFB4, AGK, ZDHHC11, MAGI1, GRIP2, HPS5, PLPP5, NTM, ZNF581, SNIP1, PITPNM2, JPH3, LYPD5, FNTA, BRINP1, ZNF223, ARHGAP45, ZYG11A, CCDC120, AGPAT1, ASIC2, POTEH, CD70, MTF2, LRRC1, WDR26, LSM4, GARIN6, RCHY1

Column: 41598_2018_38057_MOESM3_ESM.xlsx-Sheet1-Unnamed_141
Caption: Dataset 2
Genes (39): CHAD, CARD8, POTEH, EOMES, TSPAN33, PDCD1LG2, AGPAT3, DTX1, ASCL4, CALM2, CCNQ, ACOD1, PLIN4, LSM8, DHDDS, TLCD2, SLC16A6, BTN3A1, SPTY2D1, ENDOD1, CABS1, NKRF, TMEM182, NDE1, RTL4, PPP1R11, PFKFB3, NUDT19, TMED9, PLPP4, TBC1D17, GRIK4, TRMT10A, ZNF320, TMEM47, ZC3H14, PPP2R1B, ARPC5, LYPD6

Column: 41598_2018_38057_MOESM3_ESM.xlsx-Sheet1-Unnamed_142
Caption: Dataset 2
Genes (37): ADCY7, GCN1, TEX29, TRMT10B, SNU13, CNOT6, ASIC1, HRCT1, POFUT1, TBC1D15, GPRIN3, GRIK1, SLC6A11, LMBR1, ADD1, GCNA, FMO1, FBRSL1, TCERG1L, KASH5, LAPTM5, DEXI, POTEG, SH3BGRL2, GOLGA8R, CYLC2, LIMD2, VSX1, TSC22D3, TMPRSS13, TMUB1, ZDHHC17, AP5Z1, FBLIM1, TLCD3B, LTBP2, EXOC4

Column: 41598_2018_38057_MOESM3_ESM.xlsx-Sheet1-Unnamed_143
Caption: Dataset 2
Genes (38): CHMP4A, SERF1A, CGNL1, TCAIM, VSX2, MTSS1, CEP57L1, VSIG10L, MOB4, RSRC2, CLEC9A, ARL3, NUDT16, MLF2, WDR45B, SKA3, TMEM62, SLFN13, QSER1, ADCY6, CPLX2, TMEM43, DEDD2, FSCB, ADPRHL1, HSPA5, EBF3, SLC16A7, RARA, ADD2, DZIP1L, CNOT7, SYNCRIP, MICU1, KLHL29, UBXN7, FNTB, BTN3A2

Column: 41598_2018_38057_MOESM3_ESM.xlsx-Sheet1-Unnamed_144
Caption: Dataset 2
Genes (38): ADCY5, AMPH, MYDGF, GCKR, PCM1, YRDC, SKA2, TMEM44, ZCCHC24, LRRC75A, PPP1R17, CMBL, PRPSAP2, PARP8, FMO5, PLXDC2, RARB, AGPAT4, CD109, KIF26B, EHBP1, SERF1B, ARL1, SLFN11, LONP2, NUDT15, TMEM186, RNF182, VCF2, DCSTAMP, NFATC2IP, CCDC157, NFX1, TBC1D16, DTX4, KPNA4, MRPS33, DCAF12L2

Column: 41598_2018_38057_MOESM3_ESM.xlsx-Sheet1-Unnamed_145
Caption: Dataset 2
Genes (39): SYBU, ZYG11B, GK5, PPP3CB, ZNF689, PRR15L, KAT7, NEK1, CDC42, FHIP2A, AMER2, MYOM3, VCF1, PRICKLE2, NTS, ZDHHC15, CCKBR, IDS, DCAF12L1, CLXN, RAP1GAP, GAS1, PTCH1, CRTAP, THEMIS, JAG2, IBTK, MAGI3, RUNX3, FGD3, KLHL25, PPP1R11, GPR107, RRAGD, XPR1, CD69, PLXDC1, UPF2, AGT

Column: 41598_2018_38057_MOESM3_ESM.xlsx-Sheet1-Unnamed_146
Caption: Dataset 2
Genes (38): PIMREG, POU4F1, CPLX4, MYOG, NUDT12, WDR20, CARD19, SLC25A43, VASH2, HINFP, FAM170A, SEPHS1, PEDS1, DRC8, TMEM201, VDR, TDRD10, NPNT, NEK2, CAV3, SOCS2, TFEC, ZYG11A, PPP1R2, RUNX2, ZNF419, MATN1, RAMP1, RASL12, AMER3, EPHX2, ACTR1A, HLA-DRB5, ANGPTL2, S100A16, PRICKLE3, SLC9D1, PPP1R10

Column: 41598_2018_38057_MOESM3_ESM.xlsx-Sheet1-Unnamed_147
Caption: Dataset 2
Genes (37): GOLGA8K, ANKS6, PCLO, PTCH2, TFF3, POTEG, JAG1, CNOT8, KCTD20, VEPH1, PRICKLE1, KRTAP9-4, LRRC47, SH3BGRL2, KIF14, ALDH3B2, VWA2, KPNA5, TMEM59, BCL2L13, TMEM204, FBXW5, PRR27, SPC24, SIL1, NCOA1, GBGT1, CHRNA2, EXOC5, RAB6D, ARFRP1, KLHL28, ARPC3, CAV1, LRPPRC, EEIG2, MR1

Column: 41598_2018_38057_MOESM3_ESM.xlsx-Sheet1-Unnamed_148
Caption: Dataset 2
Genes (36): BFAR, HOXC5, HNF4G, CRIM1, PGAM1, SBNO1, GOLGA8J, SPOCK2, CRTAM, COBLL1, TANC2, FGD5, KRTAP9-2, RCCD1, ATXN1L, TEX30, MAP3K7, SLC16A2, ICOSLG, RNF185, DTYMK, SPTY2D1, PPP3CC, AGBL2, CD86, PLPP3, RUNX1, ZNF418, FABP6, ZFP14, MAPRE3, CGNL1, CABP7, NXPE3, WDFY3, SULF2

Column: 41598_2018_38057_MOESM3_ESM.xlsx-Sheet1-Unnamed_149
Caption: Dataset 2
Genes (36): MIA3, SLC25A45, PRR29, TMC8, SOCS3, MKNK1, INSYN2B, MATN3, GART, HOOK3, CNOT9, MAP3K4, EEIG1, CTTNBP2NL, EEF1AKMT3, CABP4, OTX2, CCDC152, CCL28, FRMD4A, LYNX1, KLHL23, MAPT, SCARB2, EIF2AK1, TRMT5, TELO2, ATP6V0E1, PSG9, FGD6, SPINK9, TLCD4, SIRAL2, MOB2, DNAJC14, FSD2

Column: 41598_2018_38057_MOESM3_ESM.xlsx-Sheet1-Unnamed_150
Caption: Dataset 2
Genes (37): UEVLD, INSYN2A, EIF4G1, BCL2L11, FYN, GOLGA8M, DNAJC16, PLPP5, AP1B1, CD84, NCAPH2, GPAT4, GAS7, ZDHHC11, DGKG, SLC25A44, ZNF417, MXI1, CCDC110, CIBAR2, CHRNA7, BRCA1, MATN2, BEX4, TOX4, KLHL24, KCNH1, ACBD7, RFWD3, FBN3, TC2N, MACO1, TMC7, RREB1, FATE1, NELFE, PRXL2B

Column: 41598_2018_38057_MOESM3_ESM.xlsx-Sheet1-Unnamed_151
Caption: Dataset 2
Genes (37): KIAA0319L, ZNF416, KIF11, NBPF3, PPP1R7, KRTAP9-8, KCNH2, PLIN5, ZNF217, EIF4E, FYTTD1, DGKE, IDI2, COX19, FRMD4B, TMEM207, CCDC150, RBFA, A4GNT, DYNC1I1, TBCC, GMNC, RNF150, MANEAL, FLT3LG, PBX3, PLPP4, MAPRE1, STIMATE, KIN, DCLRE1C, KPNA3, GNAL, DPP10, ABHD12B, TP53TG3, ATG101

Column: 41598_2018_38057_MOESM3_ESM.xlsx-Sheet1-Unnamed_152
Caption: Dataset 2
Genes (39): MAP3K2, AP1AR, CCDC149, MAN1C1, FER, PPP1R8, TOX3, SARM1, TCERG1L, NASP, PUS10, TCEAL8, SMIM3, VASH1, CD83, NPTX1, ZDHHC20, GOPC, EIF4B, RNF11, DDX6, HOXC8, PIAS3, NSUN5, SLC25A46, BRCA2, NFIX, NBPF9, CEMP1, PARP8, BOD1L2, UPK3BL1, ACSF3, TMC5, MRRF, MICOS10, EIF2AK3, PXN, RCL1

Column: 41598_2018_38057_MOESM3_ESM.xlsx-Sheet1-Unnamed_153
Caption: Dataset 2
Genes (38): GCLC, NPTX2, ICA1L, KCNH3, EMC1, DLG1, UBN1, EIF2AK2, GPAT4, SHC4, HPSE, SPOCK1, UBXN10, GPR37L1, NXPE1, RLIM, PTGR2, PRIM2, CD82, KPNA1, OPALIN, UBIAD1, H3-3B, ARHGEF26, ANKFN1, DCAF12L2, AP2A2, MAP3K3, DGKD, XXYLT1, PLPP3, TBCK, CDCP1, GOLGA8O, EIF4E3, NTRK2, ZNF215, GPM6A

Column: 41598_2018_38057_MOESM3_ESM.xlsx-Sheet1-Unnamed_154
Caption: Dataset 2
Genes (37): GPR135, CFAP263, CNEP1R1, CNOT11, COL20A1, EPCAM, DLG2, LLGL1, CD80, TBCEL, SFT2D3, CCSAP, MARCKSL1, OSBPL1A, SACK1G, CLEC4M, SOCS6, FILIP1, PEX19, PGD, SLC17A5, SIK3, TMEM209, GPRASP3, PBX2, PRUNE2, CPA3, ARHGEF9, GDPD1, HNF4A, MTHFR, SLC66A2, KCNH4, SP100, ARHGEF25, EMC3, SPSB4

Column: 41598_2018_38057_MOESM3_ESM.xlsx-Sheet1-Unnamed_155
Caption: Dataset 2
Genes (39): ZNF578, UGT1A10, HOOK1, HRH1, ABI3BP, NSUN3, PCDH9, ZNF681, VWA2, TRIP4, MAP3K1, SOCS7, APPBP2, ARIH2, IGSF5, GEMIN2, DGKB, KCNH5, SLC17A6, RNF14, TMC2, ARHGEF3, CCDC148, DLG3, KLRD1, ZDHHC23, GOLGA8N, RPP14, TRAK1, OGT, LLGL2, INO80D, SIK2, DCAF12L1, ABTB3, PLD5, SUSD3, HAVCR2, COMMD2

Column: 41598_2018_38057_MOESM3_ESM.xlsx-Sheet1-Unnamed_156
Caption: Dataset 2
Genes (39): LAMTOR1, SUSD6, THNSL2, TICAM2, ARHGEF28, SLC17A4, PBX4, SPTBN5, PTGES, FBRS, ARHGEF4, DOCK6, NTRK3, EEF1AKMT3, ABRAXAS2, CIMAP3, CD302, SOCS4, NOL8, GIMAP1, FCRL5, HRH3, SORT1, DLG4, SLC41A1, ZNF410, ADRA1D, ZC4H2, ZBTB24, SMIM5, MTHFS, COMMD3, FMR1, DGAT2, GNAQ, TRAK2, OLFML1, VAMP7, KIF1C

Column: 41598_2018_38057_MOESM3_ESM.xlsx-Sheet1-Unnamed_157
Caption: Dataset 2
Genes (38): GAD1, GYPA, GXYLT1, ZDHHC21, ZFP82, WDR17, FBXW5, CREBZF, SPRN, VGLL3, SUSD5, ZBTB21, INO80, CCDC117, PGAM4, POFUT3, GNB1, ATF7IP, PAPSS2, SLC66A3, ZNF577, RBM15B, MID1IP1, BTBD10, FCRL4, NPR3, DGKA, ARHGEF7, ABITRAM, BCL2L15, RWDD2A, SIAE, NRBP1, DLG5, TMC8, IDS, HRH2, SLC35D4

Column: 41598_2018_38057_MOESM3_ESM.xlsx-Sheet1-Unnamed_158
Caption: Dataset 2
Genes (39): CUX1, ARHGEF5, UTP23, ZFY, DGAT1, EMC7, KIAA1549L, GYPC, ADRA1B, SOCS5, LAMTOR3, KIF1B, FAHD1, VAMP1, DOCK5, FN3KRP, MRE11, TMEM40, PBX1, GNAS, GIMAP2, RIOX2, CTNND1, PCGF6, HRH4, F13A1, NOL9, ZNF346, GOLGA8B, PAPSS1, TMEM242, PRP4K, POFUT4, SLC66A1, DNAJC10, NREP, AMER2, CIITA, RWDD2A

Column: 41598_2018_38057_MOESM3_ESM.xlsx-Sheet1-Unnamed_159
Caption: Dataset 2
Genes (35): COMMD6, AHR, CXCL9, FOXP4, KL, ZDHHC22, MRO, NOXRED1, INTU, ABRAXAS1, FBXW8, POC1B-GALNT4, REST, NLRP3, TMC7, KAT6A, LMAN2L, SYT16, AGO4, CTNNA1, TREM1, ZBTB20, WDR17, KIF1A, VAMP4, GNB4, SYCE3, ITGAM, AMER3, ELAPOR2, SVIL, KLHL3, GIMAP5, APOL6, SOX30

Column: 41598_2018_38057_MOESM3_ESM.xlsx-Sheet1-Unnamed_160
Caption: Dataset 2
Genes (34): TM4SF18, SYT15, ARIH1, RORA, TIA1, FBXO42, ERMP1, NUDT16L1, CILP2, ISX, GYPC, DOCK4, NBPF1, FBXW7, ATP6V0A2, ZNF572, ITGB3, FOXP3, GIMAP6, ADRA1A, GDPD5, TPK1, ZNF319, ACACB, GPALPP1, NABP2, ADGRG3, MANEAL, CLSPN, CYCS, CLASRP, YTHDF3, KLHL4, IGSF3

Column: 41598_2018_38057_MOESM3_ESM.xlsx-Sheet1-Unnamed_161
Caption: Dataset 2
Genes (38): IGSF22, GLUD1, INTU, KRTAP22-2, KCNRG, KCNH8, CDH6, ORMDL2, ZFX, ITGB2, PCGF5, NABP1, TMEM174, AGO1, NOXRED1, NXPE3, GYPE, TP53BP1, ZDHHC20, VAMP2, MICOS10, ACAP3, NSUN7, SAYSD1, ODF2L, PTBP1, CTNNA3, GOLGA8H, ZNF570, ACACA, SACK1D, TAF4B, KRAS, SYT14, GRSF1, NOL6, SCN9A, BRPF1

Column: 41598_2018_38057_MOESM3_ESM.xlsx-Sheet1-Unnamed_162
Caption: Dataset 2
Genes (35): SACK1B, VAMP3, TMC5, SGCD, PGAP4, GUCA1A, ITPKC, DOCK3, GYPE, STT3B, SNAP23, BRPF3, TSSK6, TMEM150C, ICA1L, PEX12, TCF4, NMT1, EPPIN-WFDC6, TSEN2, MAF, SYT13, LYNX1, RPH3A, CIP2A, SNTB1, EP300, PTCHD4, TENT5B, KIDINS220, TMTC2, FHIP1A, NFKBIE, OLFML1, ORMDL3

Column: 41598_2018_38057_MOESM3_ESM.xlsx-Sheet1-Unnamed_163
Caption: Dataset 2
Genes (37): NLRP2B, TMTC1, KLHDC10, CCDC141, ELFN2, PEX13, SNTB2, NFKBID, PCNT, CGREF1, CXCL8, BDNF, LRRC14, TTC39B, NPLOC4, ADGRG2, RFLNB, IRS2, SPTBN1, PURB, CKB, IRAG1, STX7, NFYA, GNB5, GATB, ABHD12, DHFR2, PGR, RBSN, EBI3, NBPF3, GCLM, WHRN, KIRREL3, MAK, MTRF1

Column: 41598_2018_38057_MOESM3_ESM.xlsx-Sheet1-Unnamed_164
Caption: Dataset 2
Genes (39): LRRC15, DMRT2, SESN1, DRP2, TCTA, PRR5-ARHGAP8, HLA-DRB1, TKFC, CCNI2, ANKLE2, MGST2, KCNS1, SLC30A7, ALAD, PAIP2, EDA, PCGF3, MACROH2A2, GFPT1, ABHD13, TENT5C, PIAS2, ATP6V0A1, CCSAP, TSPAN14, SACK1A, SYNJ2BP, GIT2, PBOV1, TSEN15, TAC1, BEST3, SGCB, NBPF9, RBM14-RBM4, ZDHHC23, TMTC4, AMOTL1, MS4A6A

Column: 41598_2018_38057_MOESM3_ESM.xlsx-Sheet1-Unnamed_165
Caption: Dataset 2
Genes (35): HNRNPDL, FBXW2, SLC8B1, KDM8, NMD3, SPTBN2, ANKLE1, PURA, APOL1, BPTF, CAPS2, RFLNA, ZDHHC21, SREK1, TNFSF4, KANK1, LMOD1, KLHL6, NPY4R2, FAM107B, NXPE1, CDH5, RYK, MAL, MTX3, DEGS2, SLC30A6, YWHAB, HSPB7, ADGRG5, ZNF208, RFPL4B, TSPAN13, UTP25, TNFRSF10B

Column: 41598_2018_38057_MOESM3_ESM.xlsx-Sheet1-Unnamed_166
Caption: Dataset 2
Genes (36): SNX12, CDH4, KRTAP4-4, CBX7, TMC2, ERVFRD-1, ZFR, CHD9, PPP2CB, STAMBP, IBA57, EXO1, BCDIN3D, ZNF677, BEST4, PNMA8A, PHF5A, VAT1, PIAS1, KCNS3, SUSD2, RNF169, CXCL1, BCL9L, SLC6A20, SESN2, SYT12, UNC119, TUBB4A, SCD5, LRRC74B, SPRYD3, TCF3, NOL9, APOL3, CD96

Column: 41598_2018_38057_MOESM3_ESM.xlsx-Sheet1-Unnamed_167
Caption: Dataset 2
Genes (39): CST9, KY, PTDSS2, GBF1, SETDB1, CCDC134, KLHL8, KLHDC3, KIF24, DNAL4, PDPR, DMRT3, AP4S1, STN1, IL36RN, FAM222B, UTRN, FAM234A, SYT11, SCARA3, ABHD10, SPRYD4, PPP6R2, ELAVL4, LOC102723502, NPY4R2, JKAMP, NPAS4, PIM1, CTDSPL2, TNFSF8, ZNF569, SNX13, CHD5, GOLGA8A, DNMT3B, CDKN2A, FAAP20, TMF1

Column: 41598_2018_38057_MOESM3_ESM.xlsx-Sheet1-Unnamed_168
Caption: Dataset 2
Genes (39): VMA21, SYT10, VPS8, ZFHX3, ZDHHC22, GPRC5B, SUSD1, PELI3, SLC30A9, CSH2, CBX6, GALK2, HIF1AN, ZNF207, INKA2, PPP6R3, SETDB2, PGRMC1, PKP1, RGMB, IL10RB, HDGF, CHD2, ZNF568, KRTAP4-9, MICOS10-NBL1, SGPL1, ELAVL2, EGFLAM, LYVE1, HOXD4, SNX11, CYP8B1, KIAA0408, PROK2, LLPH, SENP6, ABHD11, TNFRSF10D

Column: 41598_2018_38057_MOESM3_ESM.xlsx-Sheet1-Unnamed_169
Caption: Dataset 2
Genes (35): KRTAP4-7, PGRMC2, CBX5, IQCB1, BATF, PCYOX1L, UBE2Q1, MCF2, NBN, HTT, PGM3, DHTKD1, ARHGEF37, SLC30A8, TFCP2L1, AP1S3, DSC2, GARIN6, APMAP, CCDC25, TSPAN17, FAM180B, CHRAC1, PKP4, PRR23B, FAM222A, PIM3, ZFY, SMOC1, RFPL4B, TPRX1, TFCP2, HOXD3, RAD1, DNAL1

Column: 41598_2018_38057_MOESM3_ESM.xlsx-Sheet1-Unnamed_170
Caption: Dataset 2
Genes (36): NHSL2, PTGS2, SLC35E2B, SPCS3, SENP5, ADM2, FAM180A, CBX4, PDCD6IP, CD93, ZNF567, RTL6, ARK2C, FBXO36, VASN, TPMT, NBPF1, YIF1B, YWHAQ, ARB2A, DPH3, TMEM101, RBFA, FSBP, MRPL50, MTHFD1L, ZNF202, CTNNB1, ARHGEF38, QSER1, ITGB8, TACC1, ZNF674, GATC, UST, PHB1

Column: 41598_2018_38057_MOESM3_ESM.xlsx-Sheet1-Unnamed_171
Caption: Dataset 2
Genes (38): KPNB1, LCN10, UBP1, NHSL1, CBX2, CA5B, ALDH2, GALNT14, CAMK2N1, LRRC10, SPCS2, SFR1, TACC2, EPPIN-WFDC6, GATB, KRABD4, FUBP3, MDM2, ITGAV, DYRK3, WIF1, CHUK, ATXN10, KCNE1, HMGA1, GRIN1, PROK1, MACROD2, SLC30A3, MAP6, RAD18, CDH1, ZFX, FBXO32, RILPL2, MFAP3L, ZNF200, PRR23C

Column: 41598_2018_38057_MOESM3_ESM.xlsx-Sheet1-Unnamed_172
Caption: Dataset 2
Genes (38): GALNT16, PHLDA1, YAF2, FGF1, NR6A1, HOXD8, GOLGA7B, RILPL1, SEC23IP, KIAA0513, ELP3, PDPN, KCNE4, TMEM39A, GPC1, ZBTB39, AAK1, DPH7, SLC38A12, DLEU7, FUBP1, DYRK2, PTGS1, PTPA, DSC3, AJAP1, YWHAG, KLHDC1, CCDC90B, DNMT3A, PIK3AP1, CLEC5A, MAMLD1, HMGA2, SLC30A5, PLCZ1, FBXO33, TCAF2

Column: 41598_2018_38057_MOESM3_ESM.xlsx-Sheet1-Unnamed_173
Caption: Dataset 2
Genes (38): GINS1, NPSR1, CEP41, AMN1, HEATR3, ZFP91, ELP4, MOB4, SLC30A4, SLC52A1, RFPL3, GALNT18, RGMA, SSX7, NTSR1, CASP10, SYT3, EIF3C, ZFP28, RIT1, CCSER2, PINX1, PRKRA, ZC4H2, ZNF672, TUBGCP5, CDC42SE2, TRMT1L, SNAP29, DVL2, TEDDM1, ZNF565, FGF2, ZBTB38, NETO1, CBX1, GTPBP1, SENP8

Column: 41598_2018_38057_MOESM3_ESM.xlsx-Sheet1-Unnamed_174
Caption: Dataset 2
Genes (35): JAK2, TRPV3, GARIN1B, TVP23C-CDRT4, RNASEH2C, GTPBP3, CDR2, KCNAB1, DSCC1, CEP43, CD244, COPG2, ABHD14B, RND2, IPO7, CST1, ATG9A, LRCH1, ZNF564, CEP44, GINS2, KIF2A, PANO1, SMIM12, MPC1L, MAF1, DENND5B, SERPINA1, MSN, TCAF1, IREB2, GGA2, PIPOX, ACTR10, RRP1B

Column: 41598_2018_38057_MOESM3_ESM.xlsx-Sheet1-Unnamed_175
Caption: Dataset 2
Genes (37): IL18R1, HIPK1, RANGAP1, TMEM50A, ZC2HC1C, FBXO45, MDM4, CCSER1, ZC3H7B, DMXL1, ZNF563, TVP23C-CDRT4, EIF3A, GGA3, UBE2QL1, PLAT, YIPF1, SSX3, DVL3, ZNF671, GINS3, SMTNL2, SYT2, FLOT1, SREK1IP1, LMTK2, PGM1, RND3, FGF3, EVX1, ZBTB34, KIF2C, GALNT10, SLC18A2, SPIN3, PLPPR1, MEGF8

Column: 41598_2018_38057_MOESM3_ESM.xlsx-Sheet1-Unnamed_176
Caption: Dataset 2
Genes (37): LHFPL6, RPTN, ACTR3, ADRA2B, GPA33, FRA10AC1, LZTS3, IL18RAP, ENOSF1, NCMAP, ZNF670, RUBCN, JAK1, HIP1, CWC15, STX12, NUDT3, CLTC, UFL1, GINS4, ANKRD13C, ZNF304, SAXO6, RUNDC3A, RCN3, INSR, PINLYP, IPO5, HIPK2, YIPF2, FBXO44, GRINA, PLPPR2, ZFHX4, MOB2, EMC1, ZC2HC1A

Column: 41598_2018_38057_MOESM3_ESM.xlsx-Sheet1-Unnamed_177
Caption: Dataset 2
Genes (39): LRRC14, PRAME, NPAS2, EDC3, ZFAND2A, DENND4C, PGGHG, EMC3, ADGRE2, BOD1L2, MEGF9, ACTB, IGF1R, NUBPL, FAM177B, DUSP4, GRHL3, MRGPRX3, TMEM50A, TMEM107, BMP6, FAM163B, NEK11, CLTB, CNTNAP2, GATM, SMIM13, CADPS2, ZFP90, PLEKHS1, SUPT7L, CCDC71L, DYDC2, TMEM50B, PLPPR4, TMPRSS7, BEAN1, CCDC33, ZNF562

Column: 41598_2018_38057_MOESM3_ESM.xlsx-Sheet1-Unnamed_178
Caption: Dataset 2
Genes (38): LRCH3, SS18L2, STX17, MEMO1, SUSD3, SPPL2B, MAX, LRRC15, RIMS2, ZNF302, TXN2, LHCGR, CHCHD10, CCNA2, FBXO42, ERCC6L2, DYDC1, CHST9, ABCG5, CAPRIN1, EXTL3, GRHL1, KLB, HIF3A, CYRIB, ANKRD55, NUDT4, CITED4, NFIA, ADRA2A, BMP3, ACTR2, MAP1B, SENP1, CNTNAP1, PNISR, ATAD3C, PDE4B

Column: 41598_2018_38057_MOESM3_ESM.xlsx-Sheet1-Unnamed_179
Caption: Dataset 2
Genes (38): PPTC7, TBC1D1, ROR1, SRPK1, NFIB, LIMD2, FAM199X, SUSD6, FAM163A, YIPF4, TMPRSS5, CDC27, BMP2, PATE1, MAZ, PPP1CB, ADGRV1, CEP126, HSH2D, SPRN, ROGDI, GRHL2, PTBP3, ADGRE5, PRDM7, EPDR1, ZNF80, HNRNPUL1, TMEM108, FAM47E-STBD1, RAP1B, DUSP5, ING1, TMEM132C, YKT6, MAP1A, ZNF561, RAB39A

Column: 41598_2018_38057_MOESM3_ESM.xlsx-Sheet1-Unnamed_180
Caption: Dataset 2
Genes (38): ASPM, SPTSSB, STX16, SNN, CLEC18A, ADPRH, TMEM132B, SERPINA7, AIP, FIGN, PLP1, EPC1, SRSF10, NXT1, TRPV5, ZNF560, TRNP1, ERVFRD-1, ANKRD13B, TMEM109, SH3PXD2A, CCNQ, COLQ, RIMS1, MEMO1, USB1, PRDM9, CDYL, CD8B, SESTD1, CHST6, MCMDC2, RB1CC1, SFPQ, GLIS3, RAD54L2, SMIM15, ZNF81

Column: 41598_2018_38057_MOESM3_ESM.xlsx-Sheet1-Unnamed_181
Caption: Dataset 2
Genes (35): TAB3, GDAP1L1, VKORC1L1, SH3PXD2B, ASPH, TRAPPC8, TASOR, BMPR1B, PDE4A, PPP4R3B, PELI3, PIK3CD, SLC15A2, EIF2D, HNRNPUL2, HELB, FOXO3, CRIPT, DMRTC2, TMPRSS6, PPP1CC, MLH3, ITGA4, METTL6, PARP16, DUSP2, RAP1A, PXYLP1, CYB561D2, MMRN1, SRSF11, SQSTM1, PPIP5K1, HSPA14, PRDM4

Column: 41598_2018_38057_MOESM3_ESM.xlsx-Sheet1-Unnamed_182
Caption: Dataset 2
Genes (37): TRABD2B, MFSD2B, PRSS53, EVL, ITGA3, GRAMD2B, SAE1, TAP2, H1-4, PIK3CB, SOSTDC1, SPTSSA, MIGA1, DUSP3, SRSF12, TEX2, NDOR1, LUC7L3, SCN8A, PDP1, GNE, TMPRSS3, FHIT, UBE2R2, ELFN2, PAIP2B, NSG1, NODAL, FOSB, TJAP1, IPO8, TAB2, TMUB1, PRUNE1, PLAU, CEP19, LFNG

Column: 41598_2018_38057_MOESM3_ESM.xlsx-Sheet1-Unnamed_183
Caption: Dataset 2
Genes (38): TRAPPC9, MBIP, TRABD2A, ACAT1, RIMS4, POLL, BMPR1A, GOLGA6L9, DUSP1, EMC7, TMEM232, FCRLA, CTBP1, ENKUR, TBC1D5, TAB1, NSD2, PRDM5, UBAC1, PPIP5K2, MOB3B, ATP6V1E1, RSRC2, NXT2, MPEG1, EIF4E2, TSPAN11, FAM216B, TMEM163, DERL3, LALBA, INVS, RALGPS1, TMEM72, LRRC26, ITGA2, GPD1, ATAT1

Column: 41598_2018_38057_MOESM3_ESM.xlsx-Sheet1-Unnamed_184
Caption: Dataset 2
Genes (36): XPA, DUSP9, GLIS2, CYRIB, DAZAP2, RALGPS2, MIEF2, MAU2, AKR1D1, OSBP2, PIK3CG, ING4, GOLGA6L6, FGF7, CEP128, GEMIN8, LSM14A, METTL9, PRTFDC1, EIF2A, POLK, MIGA2, PDP2, AHI1, UBAC2, ZKSCAN2, SSX2IP, ST7L, CHDH, ZNF84, ACTR5, DISP2, HSPA13, DPY19L1, LRP11, REEP1

Column: 41598_2018_38057_MOESM3_ESM.xlsx-Sheet1-Unnamed_185
Caption: Dataset 2
Genes (37): SMIM19, ISG20L2, KDM5A, MRPL4, TMPRSS4, ATRNL1, GTF2B, CMSS1, TM4SF18, RIMS3, GOLGA6A, ENPP1, STIM1, PDPK1, PRDM2, TMEM164, BMF, POLH, TRIM9, SLC1A1, DUSP6, MPHOSPH8, BMPER, EDC3, ATP6V1G1, CX3CR1, PARP11, MMRN2, NAIF1, IFT22, LRRC10, RBM27, SASH3, TOP3B, STK33, HBS1L, CTDNEP1

Column: 41598_2018_38057_MOESM3_ESM.xlsx-Sheet1-Unnamed_186
Caption: Dataset 2
Genes (37): GNS, EPB41L4B, SLC1A2, ZWILCH, GOLGA6C, ABHD17C, FGB, UBL4B, ISLR2, HPGD, HMGN4, CDAN1, ING5, STX18, FSTL4, TNC, LRRC27, DPY19L3, ENPP4, SAV1, NGRN, SPACA1, COL4A4, DUSP7, KRTAP9-4, RBM25, IPO9, ZNF558, CACNB1, ZKSCAN4, SMARCD1, FPGT, OTULINL, KDM5D, STK35, NAV1, PRDM1

Column: 41598_2018_38057_MOESM3_ESM.xlsx-Sheet1-Unnamed_187
Caption: Dataset 2
Genes (37): TEX19, XIAP, MPC1, ETS1, MFSD11, FGF9, KRTAP9-2, NRG1, ZNF557, TOR1AIP2, ZKSCAN1, RBM26, KIAA1549, NDUFA10, ACVR1B, PRELP, ADH6, TMEM25, COL4A3, PDE4D, IRAK3, GARIN1A, SMARCD2, LOC102723996, GPR55, DGCR8, CBY1, LCLAT1, GOLGA6L4, GOLGA6B, CACNB2, ZDHHC9, EPB41L4A, ENPP6, TMEM234, STK36, ING2

Column: 41598_2018_38057_MOESM3_ESM.xlsx-Sheet1-Unnamed_188
Caption: Dataset 2
Genes (38): NLGN1, SDHAF2, NEK8, TGM4, LRRC28, TOP3A, ACVR1C, TRIM6, NUTM2G, ZMYM2, NAA40, CELSR3, TMEM26, NAV2, NRG2, CFL2, SLC75A1, SLC1A5, TNF, DERL2, TM9SF3, COL4A5, CNDP1, PPP6R2, EIF3CL, SPG7, OR2H1, DSEL, TMEM236, TENT5B, CREBRF, FPGS, CNIH1, ARMCX1, YBX1, LDHB, UNK, HMCES

Column: 41598_2018_38057_MOESM3_ESM.xlsx-Sheet1-Unnamed_189
Caption: Dataset 2
Genes (38): ATP2A2, ACP7, GFRA1, PLSCR3, PHLDB2, HMCES, STK38, GMDS, NBEA, CASTOR2, EID2B, ANP32E, THG1L, CRYBA1, NLGN2, LINC02210-CRHR1, IRAK4, TENT5C, NOP14, ZMYM4, ITPRID2, CNDP2, CACNB4, AP5S1, TMEM237, ABCG2, SPTB, ENPP5, NR2E1, CSRP3, FAM3C, PDS5B, LDHA, PYURF, CTPS2, YIPF6, TNKS2, ATXN3

Column: 41598_2018_38057_MOESM3_ESM.xlsx-Sheet1-Unnamed_190
Caption: Dataset 2
Genes (38): PLSCR4, ESYT3, CLEC4D, UBXN10, DAOA, GOLGA6D, TXLNG, LRRC20, CFL2, GSG1L, TGM3, PLS3, PROX2, CSGALNACT1, SUSD1, NEK5, RPF2, ARGFX, TMEM65, MMS22L, GLYR1, SASH1, DGCR2, CAVIN1, TAF1C, GRAMD2A, NKIRAS1, TRMT13, ING3, C5AR1, CTIF, CLTCL1, HMGB3, NR2E3, RNF34, ARID1B, MAGEA2B, IL11RA

Column: 41598_2018_38057_MOESM3_ESM.xlsx-Sheet1-Unnamed_191
Caption: Dataset 2
Genes (38): ZNF552, STX11, ARHGDIB, SPATS2L, PORCN, TRIM65, LAMC2, AUNIP, PPA2, GPA33, CNOT11, USP7, IMPACT, CLCC1, COA8, PLCXD1, PCDHA9, HTR1F, EMX2, CFL1, WBP2, REEP3, MIPOL1, RAG1, TMOD1, PROX1, MBP, SDHAF1, LATS1, CDPF1, MADD, PDS5A, TAPBP, KLRG1, HS2ST1, NKIRAS2, LETM1, TRIM5

Column: 41598_2018_38057_MOESM3_ESM.xlsx-Sheet1-Unnamed_192
Caption: Dataset 2
Genes (37): RPL22L1, COL19A1, REEP2, ACYP1, CARD10, VHL, PPP1R12A, RNF38, CBFA2T2, STK4, MB21D2, TMCC3, ENTREP2, HAS2, TMEM168, DDX60, UVSSA, CMTM7, CLEC4E, ENTREP3, HMOX2, ZNF551, TRIM66, MTR, KCTD10, AGPS, RHOH, TNFRSF9, LRTOMT, PLS3, ZNF667, PCID2, USP6, CLTRN, CASP9, TRIM2, ESYT1

Column: 41598_2018_38057_MOESM3_ESM.xlsx-Sheet1-Unnamed_193
Caption: Dataset 2
Genes (38): TPM4, TMCC2, ITGAD, RSBN1, SH2D3C, SPRED2, ADGRF1, ADIPOR2, ZNF665, WBP4, CNIH2, RASGRP1, CHST1, CBFA2T3, NME3, SPIN1, LHFPL4, NEK6, SMIM12, ZNF550, DGKK, NOM1, CMTM4, TNR, CD226, SH2D7, CD69, RXRB, AP5S1, ATXN1, ATP2A1, LATS2, TAF11, TPRG1, PABPC1L2B, MSX2, MMGT1, NABP2
